Paper: PMC6000964
Source: Rummagene, which extracts columns of genes from supplementary tables. Genes are given as human symbols even where the study used another organism, and not in the table's order.

Column: 13104_2018_3476_MOESM2_ESM.docx-0-Gene
Caption: Genotyping was performed on the QuantStudio 1**2**  Additional file 2. List of SNPs on the OpenArray panel
Genes (9): ACE, ADD1, CYP2C19, CYP2C9, CYP2D6, FLOT1, G6PD, SLCO1B1, VKORC1
